Paper: PMC8336101 (part 2 of 3)
Gene lists read by software from the paper's tables and supplementary files (Rummagene). Names were converted to human gene symbols, whatever the organism studied; row order is not kept.

Column: 13045_2021_1131_MOESM5_ESM.xlsx-GenesLoopedToCapan1Enhancers-GeneName
Genes (1440): PLAC8, NFIB, ZNRF2, NBN, IFT54, PPARD, DAB2IP, SIM2, CDKN1A, ACSL3, TEX9, PIGO, NRIP1, LSM1, GEMIN7, PAG1, DNAJB14, GAS6, LIPC, BICDL1, MAP2K7, LZIC, MUC13, VGLL4, KANSL1, XRCC3, HMGB1, WLS, FOSL2, CKLF, OLFM2, PHACTR2, CDH1, CCDC9B, MAST3, PPP2R5B, PIM1, UBE2V1, CDKN1C, MAN2B1, TJP1, PLEKHA5, BLOC1S1, SLC22A15, NAB1, CBX6, CHD1, SLC16A14, MBIP, DUSP4, CITED2, FAF1, HECTD3, MOB3B, ROCK2, NKD2, DAPK1, MICU1, MAFB, LRP11, SPAG5, CTDSPL, SCN4B, SMIM12, ERF, SUDS3, ZNF33B, ESRP2, PRDM2, ALOX15, IQCE, CACYBP, FKBP1B, PHLPP1, ZNF703, LYRM9, PPP1R2, IGFBP4, TSHZ2, FAM241A, S100A2, INO80D, SFR1, CCDC28B, FBXO31, NDUFV1, DMC1, COL1A1, GCLC, SPTBN4, CRIM1, KLF5, TSPAN4, AKR1C4, GPRC5B, LASP1, CXXC1, DNMT3B, TPD52, RGS16, TSC22D3, KLHDC1, PCDH1, PLEC, SKAP2, ARHGAP42, NECTIN1, ZMYND15, HES1, MPZL3, ARHGEF3, RUNX2, AFG3L2, PLA2G12A, SMCO4, PARL, INTS15, BACC1, ATP11A, HFE, MGAT4A, FMN1, MAP3K5, NRGN, CYB5D1, HOXC5, B9D1, CDK1, BRAT1, ZNF839, JADE1, RCAN1, USP6NL, CXCL16, TGFBR3, MRPL21, TRIR, PLA2G15, EEIG2, MGRN1, AHR, HARBI1, ARSG, TMTC2, GLUL, SLC29A3, ANKZF1, MYO5B, GATA6, NFKB2, MAP1LC3B, ODAD3, AGR2, CCDC136, SPRED2, SAMD4A, SYNGR2, NBL1, MED25, BDNF, SNAI2, DNAAF2, IFT57, NAMPT, NMUR2, IL4R, LEPR, RSPRY1, ZNHIT2, AXIN2, CCDC71L, PSENEN, MIER3, CCR7, KANK2, HSDL1, TEAD1, SLC16A7, CPEB3, MPZL2, PGLS, MMACHC, PITHD1, FAM91A1, CCNL1, TMC5, DHPS, GATA3, RNASEH2B, PRKAR1B, BHLHE41, ERN1, CCDC80, PARP14, SOX13, THEM6, TINAGL1, CAB39, MARK4, SDE2, RTL10, HOOK2, SIK1, STX16, C16orf95, SH3TC2, TCF7L2, STK10, COMMD3, ZPBP2, KLF2, CCND3, EIF5, BMF, FNDC3B, PTGS2, MCU, GPC1, DAAM1, NDOR1, CHRNB1, IKZF3, PSMC5, MALT1, SLC5A2, IQCK, PCDH7, IFT172, LEKR1, MXD3, KIAA0753, MEF2A, F3, RASGEF1B, CHDH, KIFC3, DTX4, DYNC1H1, POLE2, WDR87, RAD51, TNRC18, SAMD8, ATP1B1, ATP2C1, ATG2B, ZMYM6, MACF1, EPAS1, CEBPB, VAV2, TMEM203, CAD, RAB8A, NR2F2, ACAP2, AMIGO2, MBD1, ALG12, PHAF1, TMEM167B, COPG1, RDH5, NCK1, KLF15, CPD, SFRP4, LRP1, DPM2, THRB, LIME1, RFFL, PCSK5, UNC93B1, PNMT, POC1B, DIP2C, HDDC2, MGAT4B, GATA2, DPYSL5, TIPARP, EFR3A, RAMP1, EVX1, STRBP, MELTF, PELI2, RAB25, ETS1, GPR160, LIMD1, POLR2K, PRICKLE1, FNDC8, ARHGAP21, RFT1, ETS2, ARID1B, KLF13, PDGFA, PFKFB3, IHH, HOXB5, PTPRG, PTOV1, MYCL, PLCG1, CRELD1, PPP1CB, ZNF516, ACP6, B3GAT2, OSBPL7, ROBO3, ASAP1, PHB1, SMYD5, DAPK2, AKAP8, AK4, ANO1, PTPRE, CFAP68, BARHL1, LRFN4, FAM217B, LCOR, ELAPOR1, CNP, ATP6V1G2, UBE3C, DCUN1D3, EPDR1, SLC20A2, ZNF362, PPIF, HOXA7, GET4, IER5L, RAB3A, TRIM14, PLEKHG1, ACO1, TIMM29, LYN, OARD1, FAM220A, STK17B, PTGES2, CTXN1, ABCB8, ADAP1, TMEM147, RPL36AL, NABP1, C4orf36, FOXQ1, FRMD3, DOCK5, RARS1, RAPGEF5, PTPN4, B4GALT1, ARL4A, CFLAR, ABLIM3, ENOX1, ENY2, MKRN1, TTLL11, ZNF468, WDR83, ZNF438, KLHL25, HOXA11, HINFP, ZMIZ1, TM7SF2, MUC20, ZFP36L1, PLEKHA7, PTEN, SLC19A2, CTDSP1, FNTB, TNFAIP3, MDFI, ARL2BP, AP2A2, COMTD1, STYK1, POLR2L, FBXW5, EGLN1, FARP1, IL36R, GPAA1, SLC26A2, PSTPIP2, FJX1, INAVA, PHLDA1, PDK2, REPS1, FOXA1, VPS4B, ARHGDIA, FOXP1, HNRNPA2B1, BCL6B, GOLT1A, PTPRF, TC2N, ALOXE3, FAM53B, NRP2, TRABD, SACK1D, FAU, MAF1, GGT1, EPB41L1, SNRPA1, HOXB9, MRPL52, LDLR, MRPL49, TSEN2, ANKRD35, APP, CAMTA2, SNAPC2, EFNB2, LPIN3, CCNO, CBX3, PPP1R11, NECTIN3, PPP1R1B, MECOM, SLC1A3, IL15RA, CEP72, HRH1, SIMC1, FOXC2, FN3KRP, INPP4B, DUSP6, ATP6V1F, AGAP1, NR4A1, GALNT4, FAM184A, SPATA13, MCIDAS, CCNF, FTSJ3, SELENOO, LRFN1, HNRNPM, PPT1, SIAH1, UBE2T, TNK2, PSMB10, MAP3K1, TCF12, ADRB2, PGAP1, CRACDL, PLAAT2, ZCCHC14, SLC4A4, BAMBI, MRPS33, MACC1, PMEPA1, PRKCE, ABHD17C, FBXO33, JUNB, CUX1, PANK3, CYC1, HOXA10, SERP2, RIPK4, PNPLA2, UVSSA, ZFPM1, HEY1, XK, MKNK2, PRMT2IP, DARS2, UXS1, RASIP1, H2BC26, FOXP2, LIPG, CFAP410, TMEM238, SUCO, ABCC4, CNN3, VARS2, SHARPIN, BMP4, STK39, MFHAS1, ZNF280D, CHST2, PROSER2, SMARCD2, ATP5F1D, ATRAID, CACNB1, RCC1, TEC, SPOCK1, KIF18A, TNPO2, ALG9, SERTAD2, CPED1, LYRM1, HS2ST1, POU2AF3, PSKH1, PXDC1, AFTPH, MAFA, HEXB, ETV6, PPP1R37, MZT2A, STK24, CDK9, CCDC85C, RAC3, RPL3, ASIC1, CIAO1, OAS3, STAG1, PRAM1, CEND1, FAM120A, KLF3, ARMC12, ANAPC2, ESAM, OPN5, TPRG1L, RAB3D, FUCA1, PPM1B, SWSAP1, GLG1, NWD1, KIF26A, RNF144A, COBL, TMEM116, NIT2, P4HB, TIMM10, WDCP, SIPA1L3, KCNMB4, MRPS10, PRAC1, TFF3, RAB24, E2F8, TRIB2, BCL6, AHNAK2, LEPROT, XYLT1, CTSH, PRKCZ, GCAT, STX1A, SSBP1, DPY19L4, CILK1, MMP14, CENPL, UBQLN1, MGAT2, SLC34A3, SLC7A6, WDR83OS, DNAAF1, EDA, RPL10A, AK3, AP3D1, CCDC42, MRPL10, B4GALT5, ATMIN, TNPO1, DNAH3, SIRAL2, TMEM25, RAP2B, APH1B, ACSL5, IL12RB1, EFNA2, TESK2, FOXO3, DIPK1A, CDK5R1, HHEX, PROM1, SMG7, LRRC45, PRKACB, FBXL5, ZNF843, MAL2, MSI2, RNASEH2A, RNF20, IL1RAP, RRAGD, CALM2, ACVR1, DAGLA, JRKL, GTF2H4, ERP29, CAMK2N1, C1QTNF6, FANCA, NDUFAF4, PDLIM5, SSH3, ANKRD1, NCKAP5, TGFA, BMI1, NUDT4B, VTCN1, ARSA, MXI1, CRELD2, U2AF1L4, FAM32A, IRS2, BRPF3, CEACAM6, MEIS1, ITGA7, SGPP2, HOXC8, TRIB1, POLQ, PSMD3, GPAM, IDH1, CLDN16, FAM117A, VKORC1, GABRB2, REL, ASB6, PIP5KL1, PPP2R5C, B3GALT5, GDF11, CORIN, TNFSF15, PNRC2, DDX39B, NDRG1, MB, FAHD2A, CNOT2, SQSTM1, CCDC82, DSG2, FDX1, PPP4R1, CDKN2C, MPHOSPH6, RUFY1, CANT1, ZNRF3, PEX39, SPRED1, CRYBA2, FOXJ3, NHERF2, TRPM4, CUL3, RERG, EMP2, FAM20C, COG2, SP100, ST3GAL5, SKIL, NFATC1, CCR10, TMEM88, INHBE, SH3BGRL2, RNF208, MSL2, GJD3, SLC25A28, MISFA, RANGRF, KCND2, FUT8, ZFHX3, GADD45A, POLG2, DENR, RPL28, BCL9L, KNOP1, KLF9, TNFRSF11B, TSPAN9, CEP95, FUZ, NDUFS7, FBXO43, IL1RN, KYAT3, TTC6, HOXC6, ELMO3, SSBP3, MSL1, GSG1, ST6GALNAC4, STRN3, KLHL3, TRIM31, KRABD2, LAMTOR5, SPA17, RPS27, PCSK6, TRAPPC5, KDM2A, TAF8, TSNAXIP1, SYNJ1, TNIK, RAD9A, TTC7A, ARCN1, FDXACB1, RAP1GAP, ANKRD9, HLA-B, CSRP1, ZFP36L2, STAT6, MEIS2, TLE2, KIF7, ONECUT2, TEDC1, MAPK9, AFAP1L2, MAP3K9, B3GNT2, OTUD6B, CRTC2, RADX, CACNG4, HOXA13, HK2, CIRBP, SYVN1, UGDH, STXBP6, IGFLR1, OSGIN2, FGF11, GALNT7, AKAP12, HOXA6, RHOB, MICB, PPFIBP2, MRPL50, MAGOHB, MTMR10, TESC, LAMB1, CREG2, MAML2, HSD11B2, SZRD1, MTMR2, BCL2L11, CTIF, PHC3, PDLIM7, CORO6, TCIM, TAX1BP1, TXNDC17, LDAF1, PMAIP1, DCDC2B, RAB11FIP4, PRKAB2, HPS6, CCDC83, C6orf89, SLC38A1, USB1, BAG5, SETDB2, FAM185A, PERP, IL10RB, RXRA, TBC1D22A, TGFBR3L, ID2, AAK1, JTB, PPP1CA, INHBB, FRS2, PLEKHH3, WSB1, DENND4B, PRAC2, FANCE, SLC25A22, RNASE1, RNF186, SERINC5, H2AZ1, NAA38, BZW1, TMEM127, GORAB, CHN2, SLMAP, PRKCSH, PRLR, PPP1R3D, HKDC1, TMEM205, LRRC46, MIDN, CREB3L4, COA8, NFKB1, MTIF2, PITPNM3, UST, EPHA4, NOL6, HES7, PIGP, BAG4, GUK1, POU2F3, PPP1R9A, IQGAP2, ANKMY1, ASCC1, LIN37, RAB13, BLVRB, FGD6, SH3BGRL3, PBX1, IFT46, MYH10, BCDIN3D, LANCL3, CCAR1, DLX3, ROR2, CAMK2G, SEC62, NEDD4L, ZNF782, GPN1, ATG9A, MTSS2, UBQLN4, VEGFA, BICRA, PRSS53, HINT3, MYO10, MED11, OST4, H2AX, LTC4S, KHK, CFAP276, CNFN, TMEM102, WDR18, KCTD15, CD151, FAM174C, SLFN12, ACTRT3, LTBP3, MRPL38, ANKRD50, CLOCK, OTUD1, TPRN, DCXR, UBL3, TTC36, GNA15, NFKBIL1, PCED1B, ZFYVE21, ABCA2, RBM17, CEACAM5, IRS1, RNF123, DLL1, ZDHHC13, RAB5A, CDC42EP4, PLXNB1, SLC16A1, B4GALNT3, GALNT2, PGBD4, ATRIP, ISY1, TMEM198, TRIM65, TCAP, PSMB3, RAD51D, SEMA3C, METTL21A, CEBPG, GSKIP, C2CD4A, CLDND1, COL26A1, KIF13B, MED31, MDFIC, CDYL, CYSTM1, KLF11, CCDC159, VPS13C, CASZ1, IQCC, DPAGT1, EPB41L4A, EMC7, ZNF503, GCKR, LRRC34, DIRAS2, PPP1R3C, VPS37D, ISLR2, POU2F2, LMCD1, SLC35B1, FNIP2, KDM5B, DSC2, DYRK3, CDC42EP2, RPL6, CENPM, FOXO6, BSND, ABCC8, ATOSB, RPS6, NAT1, QKI, MYC, RPLP2, RNF224, TPM1, HLA-A, TBKBP1, DUSP5, MYO1D, ADSS2, GFOD1, FBXL22, PDZK1IP1, RAB20, FOXD1, POU2F1, ATAD2B, LCLAT1, TENT5A, KCNH2, PCGF2, UROD, RNASEK, RNF149, TMEM229B, CAPN10, HMBS, ZNF189, PABPC1, PRICKLE2, TAOK3, H1-0, ERBIN, VSIG10L, KISS1R, GAD1, FNDC5, USP38, MTUS1, IRF2, ZIC2, ATP11B, ZNF296, FZD5, CDPF1, GMNC, PDE7A, C1GALT1, TMEM8B, LCA5, C8G, ARMC7, ALDH3B1, PLEKHF2, INSIG2, TSC22D2, CPEB4, RALGDS, SCRIB, SUSD4, FAM221B, LYPD6, TMCO1, HOXB13, TSPAN8, ZXDC, CEACAM1, EXOSC4, H2AC25, VSTM2L, ALDH1A2, NFYA, TFF1, FAS, AHCY, ELOVL1, HOXC4, TOR2A, LCN12, NFE2L3, CASP8, ATOSA, DLG1, BICD1, PABIR1, MAPK14, EN1, JARID2, SLC39A1, ETV5, IBA57, GATD3, PRELID1, GNB1L, SYT7, COBLL1, FAM120B, TLCD4, MYL12A, ALDH1A1, CAPN8, MAFF, USP44, ARTN, COA7, MEGF8, EPOR, EPS8, ATG13, EXOC3L1, PTP4A1, FKBP5, ANAPC16, CXCL1, E2F4, R3HDM4, CASD1, TAC4, SDR42E1, ESYT2, FAM120AOS, GOT1, KDM6B, PTPRR, KMT2B, PPA1, PRDX2, RNF19A, WDFY2, GIPR, SLC48A1, APEH, TBC1D10C, FABP5, TP53INP2, ZFAND4, RANBP10, BMAL1, LGALS8, SPTY2D1, ARHGAP22, TMEM221, TLE3, EGLN3, CRIP1, SOCS1, FA2H, SYT8, RUNX1, ABCA12, TK2, GSTA4, DENND6A, LPCAT4, RRM2, YIPF2, CDK5RAP1, LYNX1, KAZN, ULBP2, TSC22D1, LRRC10B, HS3ST1, TRIP10, PLAAT3, SP6, PSD3, MN1, SMU1, MET, MYL12B, TFIP11, GDA, SSNA1, TRIM15, SIAH2, TGFB1I1, RFC5, HOXC9, NAGK, FAM13B, HOXB6, SH3RF2, ARHGEF19, CPOX, NQO2, ARHGAP5, KLF4, PTPN21, LYRM2, ABCA3, C11orf58, TRIM10, TCF7L1, CDCA7L, DDX5, ZFAND5, TUBG2, UBE4B, GSE1, SLC6A9, GJB2, VEZT, FTH1, RORA, CDC20, UGT1A6, MRPL23, ODC1, RASSF3, RABGAP1L, SLC22A23, ZEB1, HOXB4, GGCT, GRPEL1, CDC42BPA, RASA1, E2F2, HOXC11, POLR1H, TMEM51, SHQ1, ZMPSTE24, SPATS2, OSBPL3, TRIM2, NUBP1, NXPH3, KLK10, CHPF, DUSP10, CELF1, HOXB7, ZBTB21, LRRC31, SLC6A6, RNF128, AKAP8L, SLC4A8, GATA4, MXRA5, GALNT10, IRX5, PCDHB12, CXCL3, SNX22, ZC3H14, TOP2B, HDAC4, WNT9A, ST6GAL1, TBL1XR1, HSPB6, GRHL2, CNTNAP1, PPP1R3B, FAN1, GET3, KLHL11, TMA7, ACE, RPL19, AKR1C3, EPB41L4B, ZFP62, BTG1, RELB, VSIG2, MOB4, HYCC2, CA11, FGD3, DLG3, PRAG1, RPL26, BRF2, PHLDA2, MYCBP2, SULF2, XPA, FNDC4, PIKFYVE, KHNYN, ST3GAL3, ATXN2L, HOXC10, MCFD2, ST3GAL1, TBC1D2, CAB39L, IGFBP3, IGHMBP2, ITPK1, C2CD2L, CLPX, YAP1, FHDC1, PIEZO1, ZNRF1, LMTK2, EDAR, PDXDC1, SRSF7, ATG9B, CD63, SIAE, LRP6, TTBK2, SNX10, CCDC51, NFKBIZ, SGMS2, CASK, PGCKA1, RNF39, SH3RF1, SLC9A4, MSANTD2, DUSP28, KLLN, REEP4, SPAG1, USF2, DGKA, STARD3, CAMK2D, B3GNT3, GLB1L2, SIK2, SIT1, TTF1, LAMTOR2, FBXL14, SMIM19, DHX58, YPEL4, SCRN2, IL17RB, TMEM97, AP4S1, HNF1B, CCNE2, BRD7, FMNL2, CDX2, RALBP1, KIAA1217, INPP5A, RNPEPL1, FKBP9, CEBPD, TOP2A, PLK2, BCR, FOXC1, METTL15, CBLN3, MGLL, UTRN, MCF2L, FBXO9, LRRN1, PPARG, NUDT4, ARL1, YWHAZ, GADD45G, DDX52, EHD2, SHOC1, TTC3, PSME3IP1, MLLT1, POGZ, CMTM3, UBE2R2, PUF60, HOXB8, TAF15, MATCAP1, NDUFB3, THBS1, BET1, RBMXL1, SPMIP4, CHST11, SYCP2, PIK3AP1, NEDD9, HOXB3, EEF2, SOX2, CORO2A, GSK3A, CFAP20DC, CCDC163, ACTA2, PCDHB13, STOML2, MST1, ENC1, SLCO3A1, MID1, EXOC7, SCAND1, SGK1, SLC5A6, EMILIN1, SLC25A35, HIVEP2, NUDCD1, GLI1, HRC, ATL2, SEC24B, STIM2, PHLDB2, RGS3, NOL3, NR3C2, HOXA9, WNT7B, NMNAT1, DPY19L2, C17orf58, ZNF319, TLK1, ATP7A, PELI1, GPR108, AHCYL2, NDUFAF6, SLC2A9, RBPJ, PYGL, IKBKB, HOXA5, ST3GAL4, RARA, SLC26A8, CCDC121, ANKRD63, SLC2A4RG, PPIB

Column: 13045_2021_1131_MOESM5_ESM.xlsx-GenesLoopedtoPANC1Enhancers-ID
Genes (224): CHRNA3, BPHL, AMOTL2, LRP11, CDCA8, GJB3, NEBL, NECAP1, CA2, VPS36, DLX1, DLK2, ZKSCAN8, SMNDC1, SUDS3, TMEM198, BHLHE41, NHERF2, KISS1R, FBXO32, PITPNC1, TMC5, PTGER4, GRIN3B, INKA1, PFKFB4, CRTC2, GET4, SLC75A1, STAG1, LLGL2, JTB, COPZ2, ZSCAN16, FGF18, RALGDS, RPS27, APMAP, SF3B5, PNMT, CPED1, SETD4, ARHGAP42, SRSF7, HMGCR, MTA3, DCAF5, CBR1, MED11, NDUFB3, SYNGR3, CHTOP, MTHFS, NDUFB10, MYH7B, MICA, ZMYND15, GAB2, CRTAM, RNASEH2C, RGPD5, SNX1, IFI27L2, CIAO2A, GZF1, TSPAN11, RAB13, TCAP, RPS2, MKNK2, AP5B1, BCOR, ZNF839, ODC1, ATP1A3, CCDC71, NTHL1, CKAP2, CASKIN2, ROBO2, PSMD3, PARD6A, COX20, ZNF598, SBF2, VWA7, C1orf52, SIAE, CDHR4, AP2S1, CTTNBP2NL, CASZ1, TNFRSF21, SOX2, KAT5, RGPD8, COA8, MYL12A, NME2, PLCD3, SLC35E4, PRDX1, NXT1, DKK1, NIPBL, TRPC4AP, DENND4B, LPIN3, ALG12, U2SURP, ATG16L1, TRNP1, SPA17, RNF215, CXCL16, KCNG3, SKAP2, BAG5, NFE2L1, HEATR1, LTBP4, ACBD4, C16orf86, LIAT1, DDX50, ANKRD44, STK17A, NME1, CXXC5, AIRIM, ANXA6, CD79A, HYCC2, PTMS, GALM, GPRC5A, IRGM, ZNF219, RPL27A, CCND1, POU2F2, MLF2, GDI2, RNF151, HAS3, SLC39A1, PTBP1, S100A16, ARRDC3, ZBTB48, C8G, S100A1, EDEM2, ARID3A, APOLD1, NPTXR, SMIM10, DDB1, TSC2, MYL12B, ADM, MORC3, R3HDM4, EFCAB5, LCN12, ZNF136, TMEM74B, SLC30A1, CRELD2, OSGIN1, SLC25A4, GSS, JRKL, HOXA5, CDK13, CREB3L4, CARMIL2, HOXA7, SH3PXD2A, YARS2, XXYLT1, S100A14, ARMC12, RAP2C, HNRNPD, SEC14L2, TMEM253, HOXA6, PSORS1C2, PDE5A, FKBP5, MFGE8, FLVCR2, ZFAND4, OVOL1, LRCH1, FBXW5, HLA-C, HOXA9, H3-3A, TBL3, AKAP8L, FDX1, CTDSP1, ENKD1, SCAMP1, KLHDC8B, S100A13, TAOK3, TSEN54, RAI1, NPW, MOK, CCDC82, DLX2, CRYM, CHPF, ACD, LAG3, ARHGEF1, SSH2, GFER, ZNF318, CLK3

Column: 13045_2021_1131_MOESM5_ESM.xlsx-GenesLoopedtoPANC1Enhancers-GeneName
Genes (227): SUDS3, RGPD8, PSMD3, LCN12, SCAMP1, JRKL, CA2, CARMIL2, AMOTL2, HEATR1, CTTNBP2NL, ZNF318, HLA-C, AIRIM, RNF151, PFKFB4, SEC14L2, FDX1, CREB3L4, RALGDS, EFCAB5, DLX1, RNASEH2C, PTMS, OVOL1, ZMYND15, ALG12, PRDX1, SNX1, RAP2C, ARHGEF1, ANKRD44, ANXA6, SH3PXD2A, CASZ1, EDEM2, SMNDC1, SKAP2, ARRDC3, CPED1, LPIN3, TAOK3, HNRNPD, NME1, MLF2, SBF2, C1orf52, CD79A, CKAP2, NHERF2, FGF18, C16orf86, DKK1, GSS, LAG3, SLC75A1, STK17A, RGPD5, FBXO32, SIAE, NEBL, INKA1, LRP11, AKAP8L, GET4, GDI2, ZFAND4, TMEM253, NME1-NME2, MKNK2, CBR1, SLC39A1, PITPNC1, VPS36, KCNG3, MOK, HOXA5, SPA17, DLX2, GPRC5A, AP5B1, POU2F2, TYW1B, BHLHE41, GJB3, MFGE8, ZKSCAN8, AP2S1, LTBP4, ACD, ARMC12, MTHFS, CRTC2, ROBO2, BPHL, RPL27A, GRIN3B, C8G, CTDSP1, BCOR, PTBP1, NFE2L1, LLGL2, MYL12A, TCAP, ZNF136, CDCA8, CHRNA3, ZBTB48, IRGM, SMIM10, DDB1, TRPC4AP, ZNF598, GALM, TSC2, CXCL16, SETD4, ATG16L1, PSORS1C2, HYCC2, PNMT, STAG1, MICA, MED11, RAI1, HOXA9, NXT1, APMAP, ACBD4, LRCH1, CDHR4, CXXC5, VWA7, CHPF, OSGIN1, COA8, KLHDC8B, CCDC82, RNF215, ADM, BAG5, NECAP1, COX20, MYL12B, ZNF839, CRYM, KISS1R, RAB13, CCDC71, GFER, SSH2, FLVCR2, IFI27L2, ODC1, COPZ2, CLK3, SRSF8, YARS2, DLK2, SLC30A1, RPS27, DCAF5, JTB, NIPBL, HMGCR, MYH7B, HFE, KAT5, TMEM198, CRELD2, CASKIN2, CCND1, PDE5A, S100A14, SF3B5, TRNP1, MTA3, FBXW5, TBL3, SLC35E4, NDUFB10, LIAT1, SRSF7, FKBP5, NPW, XXYLT1, S100A1, ZSCAN16, ZNF219, DDX50, SOX2, SYNGR3, R3HDM4, GAB2, ARID3A, NPTXR, TNFRSF21, TSEN54, DENND4B, GZF1, HAS3, MORC3, NDUFB3, TMC5, TMEM74B, SLC25A4, PLCD3, ENKD1, PTGER4, H3-3A, U2SURP, ATP1A3, HOXA7, S100A13, CHTOP, CIAO2A, TSPAN11, ARHGAP42, APOLD1, NTHL1, HOXA6, PARD6A, CDK13, S100A16, RPS2, CRTAM

Column: 13045_2021_1131_MOESM2_ESM.xlsx-Concordance_Genes-Gene
Caption: between metastasis and normal/primary pancreatic cancer cells was more substantial (Fig. 1a, Additional file **2**)  Additional file 2. A/B compartments identified by in situ Hi-C. (A) PC1 value of chromosome regions in three cell lines. (B) Concordance genes related to Fig. 2. (C) GO enrichment analysis of the concordance genes
Genes (271): PSPN, TMEM178B, TMEM221, EPB41L4A, GALK2, REEP6, MAB21L3, RHOBTB1, MCTP2, KCNQ3, EGR2, TMEM260, CLINT1, CYP4F11, REX1BD, KLF1, FMO5, CDH26, SAXO5, POLR2M, PRICKLE2, TOMM70, SLC37A1, HID1, C21orf58, TMPRSS3, SLC4A4, CADPS2, CYB561, DOCK6, TMEM273, COL5A3, ADAMTS17, DENND1C, STRADA, ZNG1A, BABAM1, CDR2L, TMC3, TFF3, TRABD2B, FUT6, WNT16, USH1G, RFX3, JAK3, PELI2, TTC6, GLRA1, CHST4, C3, MAT2B, FCHO1, RORA, KCNJ9, GTPBP3, ILDR1, DORIP1, KLF2, CASQ1, AP1M2, SASS6, KCNV2, NFIB, EPHA4, LRG1, CTDSP2, TLE6, FAM124B, AP5M1, MAFB, SPATC1L, SERPINB2, PDE4C, MGAM, PCMTD1, FGF7, MIS18BP1, SLC44A2, TSPAN14, WARS2, UGT2B7, FOXD4, PLIN5, CCDC196, CALCB, INSL3, F5, PRTG, STAP2, CYP4F3, RAB27A, OTUD1, FAM174B, OR13A1, TMEM243, ZGLP1, MSRB2, LYPD6, VTCN1, ABHD17C, FTCD, LRMDA, RASGEF1B, KCNAB1, RFX7, FOXP2, IFT74, TNFSF14, HYAL4, OTX1, PAX9, CCDC6, ALDOB, TSPAN12, ZNF189, NYAP2, SGPP2, PPM1H, MNS1, OTOP2, GALNT4, ARHGAP20, ZNF19, CAPS, CD300A, BAAT, GBP5, CYP4F12, PTCHD4, HSD11B1L, LGR5, BDH2, KLHL26, SH2D3A, GBP1, MARCHF9, RAB37, CASP14, SIM2, VANGL2, LRRC39, MOB3B, KIF5C, MRPL50, VANGL1, FBXO33, GBP4, HGD, TEX9, CNTNAP2, NHLH1, SLC27A1, SLC39A11, SMARCD2, PCP2, TMEM45A, BEST2, LPIN3, KLHL28, CCDC198, FGF22, HMMR, SDK2, TLN2, LIPC, METTL18, SLAIN1, ABCG1, PALMD, FUT8, CTTNBP2, DUSP6, CAMSAP3, CPSF4L, ACSBG2, UGT8, IMPG2, PCGF5, AASS, FTSJ3, OCEL1, LINGO3, PCSK5, KANK1, MIA2, VMAC, JUNB, DRGX, SUSD4, INSR, SLC13A4, SERPINB5, FGF18, ACVR2A, CRB3, CDC14A, SHD, CDC42EP4, ATP10B, FREM2, LYPD6B, C2CD4B, TINAG, DHRS7, RUFY4, SH3GL3, TRPV5, HDC, BST2, DNAAF4, GEMIN2, ADAMTS9, PROKR1, TFF2, SLC25A23, CYB5A, LRRC19, HFM1, AVIL, DOK5, CYP4F2, COL6A6, WEE2, CAPN14, DOCK8, ALOX5, PARD3B, GABRB2, RGL3, TRIM45, HADH, AGAP2, RTN1, GNG7, SELL, ZNF709, FANCM, SOX6, TOGARAM1, PRSS1, NRG3, TRPV6, PCBP3, SSTR1, TSHZ2, FDX1, TTC39B, ZNF763, TSPAN31, RSPH1, TMEM139, MARVELD3, PKHD1, ADAM10, TNS1, HYDIN, EGLN3, SLC5A9, ABCA12, HOOK2, CAAP1, SEMA6D, GLUD2, SMARCA4, ABI3BP, FOXA1, PHKG1, TAT, A1CF, RGMA

Column: 13045_2021_1131_MOESM2_ESM.xlsx-Concordance_Genes-GeneName
Genes (273): LRMDA, GABRB2, FOXP2, ARHGAP20, MAT2B, GBP4, ILDR1, MSRB2, C21orf58, CTTNBP2, OTX1, UGT2B7, TNS1, ZNF763, WNT16, TLE6, LRRC39, CDC14A, MIS18BP1, KLF1, ABCG1, WARS2, DOCK8, CCDC6, GEMIN2, ATP10B, TMEM139, FAM124B, SPATC1L, JAK3, VMAC, SASS6, HGD, PDE4C, EGLN3, MAFB, HDC, MOB3B, CYB561, FREM2, KIF5C, GALK2, ZNF19, RSPH1, PKHD1, ABCA12, GNG7, STAP2, BEST2, SGPP2, TTC39B, ZGLP1, KCNQ3, TMEM45A, SMARCD2, CLINT1, KLHL26, CDC42EP4, FDX1, SAXO5, DENND1C, KLF2, FCHO1, BAAT, MCTP2, TOGARAM1, HID1, SMARCA4, RAB37, F5, CYB5A, DOCK6, MGAM, CASP14, PCSK5, OR13A1, CALCB, TSHZ2, PCBP3, COL5A3, ALDOB, KCNV2, TRPV6, KANK1, C3, FGF18, ABI3BP, BABAM1, SH3GL3, CADPS2, VANGL2, CPSF4L, CAAP1, FTCD, SDK2, HYAL4, LPIN3, TLN2, CDH26, LYPD6, INSR, TFF3, MNS1, LRG1, KCNJ9, PRICKLE2, TFF2, RUFY4, ADAM10, GLUD2, TOMM70, FBXO33, SLAIN1, DOK5, NYAP2, REX1BD, TRABD2B, FTSJ3, MRPL50, CYP4F3, HSD11B1L, TSPAN14, POLR2M, CYP4F2, SH2D3A, BST2, CRB3, TINAG, ADAMTS17, RHOBTB1, PRSS1, TNFSF14, TSPAN12, COL6A6, LRRC19, SEMA6D, TTC6, PALMD, WEE2, EPHA4, MARVELD3, FOXD4, TSPAN31, PAX9, SERPINB5, OTUD1, EPB41L4A, SLC4A4, GBP5, CAPS, TRPV5, ZNG1A, CTDSP2, A1CF, SERPINB2, RASGEF1B, MIA2, ZNF709, PSPN, CD300A, TMEM260, CDR2L, SIM2, LINGO3, METTL18, FMO5, FGF7, PROKR1, GALNT4, OCEL1, SLC39A11, NFIB, CHST4, C2CD4B, JUNB, TEX9, PCMTD1, INSL3, KCNAB1, ALOX5, TMEM221, CSAG3, REEP6, CCDC196, RORA, OTOP2, PCGF5, AVIL, NRG3, TMEM243, DNAAF4, CYP4F11, PARD3B, PRTG, GBP1, TMEM178B, SLC5A9, DORIP1, HADH, BDH2, TMPRSS3, TAT, PCP2, PELI2, KLHL28, DRGX, SELL, AP1M2, UGT8, DUSP6, PLIN5, GLRA1, FUT8, HMMR, VANGL1, ADAMTS9, FANCM, SOX6, TMEM273, PPM1H, HFM1, RFX7, RGL3, AGAP2, LYPD6B, CAPN14, DHRS7, HOOK2, PKD1L3, PHKG1, FAM174B, FUT6, STRADA, ACVR2A, LGR5, GTPBP3, CYP4F12, EGR2, SLC37A1, IMPG2, RTN1, ABHD17C, SHD, USH1G, TRIM45, AP5M1, SLC27A1, SRD5A2, RGMA, LIPC, ACSBG2, IFT74, RFX3, SSTR1, CCDC198, SLC13A4, RAB27A, PTCHD4, AASS, MAB21L3, CASQ1, SLC44A2, HYDIN, NHLH1, VTCN1, ZNF189, SUSD4, SLC25A23, CAMSAP3, CNTNAP2, FGF22, TMC3, FOXA1

Column: 13045_2021_1131_MOESM6_ESM.xlsx-Capan-1_specific_enhancer_NDRs-TF_ID
Caption: can narrow the motif search window to improve the accuracy of TF prediction (Fig. **6**)  Additional file 6. TFs involved in enhancer-promoter loops. (A) TFs enriched in Capan-1 specific enhancer NDRs. (B) TFs enriched in promoter NDRs looped Capan-1 specific enhancers. (C) TFs enriched in PANC-1 specific enhancer NDRs, compared with Capan-1. (D) TFs enriched in promoter NDRs looped PANC-1 specific enhancers, compared with Capan-1
Genes (414): KLF13, PAX2, ETS1, TEAD4, NR1I2, VSX1, NR1D1, HOXB13, ZNF350, HOXD12, REL, JUND, PTF1A, GATA2, SPI1, MIXL1, ETV4, HOXB3, NR2C2, E2F4, FOXJ2, CUX2, FOXC1, SOX17, NKX6-1, STAT4, HOXC13, NFATC3, FOXK1, RFX5, ELF5, TEAD1, TCF7L2, GATA5, NFE2L1, HIF1A, ZNF75A, POU4F3, STAT5B, FLI1, ALX1, EPAS1, ONECUT1, CTCF, FOXM1, POU6F2, HOXC11, ZNF143, PDX1, HMGA1, RARA, CREB3, MBD2, GLI1, E2F6, ZBTB4, HOXB5, KLF6, FOXP3, MSX1, RFX2, ESR1, TBX1, ZIC2, MXI1, HMX1, ZBTB7A, PBX1, LEF1, DLX5, FOXJ3, FOSL2, RFX4, ELF4, DMRT2, KLF14, POU3F2, MEOX1, MEF2C, FOXD3, NANOG, PPARA, TBX5, KLF4, GLIS1, ZNF282, MEF2B, GSX1, BHLHA15, E2F3, CDX1, BACH2, MYF6, TEF, JUNB, HOXD10, HOXC6, MLXIPL, PKNOX1, DRGX, BACH1, HIC1, ELF1, ESRRG, HOXC10, EGR4, GATA3, POU2F1, DUX4, ATF3, BCL11A, UNCX, DLX2, RUNX1, TBP, PPARD, SCRT2, ZIC4, HOXD13, MSX2, SOX10, SP8, TCF3, TEAD3, HNF4A, IRF9, MEF2D, NR0B1, RARG, HOXA5, HOXB2, IRF1, TBX2, NFATC2, ENO1, MNX1, SCRT1, EMX2, ETV7, HOXC12, SP2, MEOX2, GATA6, DLX6, TFAP2A, MGA, GCM1, ZNF423, GLI3, ALX3, ZBTB7B, ZIC3, ELK1, FOXO4, ARNT2, FOXD2, TBX20, HES7, SMARCC1, MAX, STAT6, JDP2, MNT, FOXF1, NFKB2, RFX3, ZIC1, NR5A2, ZEB1, SPIB, BATF, HIC2, ATF4, RARB, HMBOX1, TBX21, TFAP2D, NR2F2, STAT3, FOS, MECOM, MAFA, ELK4, ETV1, PURA, ZNF333, TFAP4, KLF1, NFAT5, EGR2, ZBTB33, KLF15, ETV2, NFATC4, POU2F2, PLAGL1, MAZ, ERF, PAX8, HNF1B, ELK3, EN2, SOX5, PITX2, FEV, POU1F1, HBP1, FOXF2, RXRB, MAFK, LMX1B, EMX1, SP4, DBP, FOXC2, FOXO3, NFKB1, NFE2, NFATC1, NFE2L2, THRA, ESRRA, MAF, NKX3-2, POU4F1, ATF1, KLF3, SRF, POU3F3, ETV3, E2F1, ETV5, STAT1, TBXT, DLX3, CPEB1, FOXD1, ZNF683, VDR, BMAL1, EHF, ZNF219, NR2E1, CTCFL, RORC, HSF1, GATA4, GLIS3, HOXD4, NKX3-1, KLF16, PAX3, POU3F1, MZF1, TFEB, MYOG, EBF1, NR2E3, RXRA, RREB1, ESR2, NR1I3, FOXQ1, NEUROD2, SP1, NR4A1, DNMT1, CDX2, BARX2, ONECUT3, HMGB1, OTX2, FOXI1, STAT2, TGIF1, ALX4, VAX1, LHX6, CREM, TLX2, HOXD9, ATF5, BARX1, WT1, CRX, NR6A1, NKX6-2, MAFG, GATA1, IRF8, HIVEP1, DLX4, CAD, FOXA3, HOXD11, TFAP2C, NR4A2, TCF4, HAND1, PHOX2B, PROP1, MEF2A, SOX15, THAP1, ONECUT2, AIRE, ZFHX2, LHX2, SNAI2, KLF8, HOMEZ, RXRG, PPARG, NFYB, LMX1A, ETV6, CEBPD, SNAI1, TFAP2B, HEY2, IKZF1, ELF3, BCL6B, E4F1, SOX2, MYCN, LBX2, NKX2-2, MYC, FOXP2, PRRX2, STAT5A, NR2F1, PHOX2A, FIGLA, FOXA1, CDC5L, ETS2, NR1H2, TBX15, VSX2, ZNF740, ELF2, BPTF, JUN, FOXP1, REST, HOXB8, ERG, FOXG1, PLAC8, NR4A3, VENTX, HES5, SRY, LHX3, PLAG1, IRF2, POU4F2, ARHGEF15, ZNF263, FOXB1, NHLH1, ZFX, HOXB7, CEBPB, FOSL1, MAFF, IRF4, FOSB, NFIL3, USF2, ESX1, PBX2, ZFHX3, CEBPA, KLF5, MYOD1, HOXA2, NRF1, INSM1, FOXL1, FOXA2, TWIST1, HNF1A, FOXO1, SP3, ARX, LBX1, ZNF148, VAX2, GSX2, ARID3A, PKNOX2, TBX4, RORA, PAX5, EGR1, HLF, PRDM1, DLX1, PAX7, TCF12, CREB1, GFI1B, BHLHE41, HOXC8, HOXA9, ISX, ESRRB, RUNX2, FUBP1, NEUROD1, CSTA

Column: 13045_2021_1131_MOESM6_ESM.xlsx-Capan-1_specific_promoter_NDRs-TF_ID
Genes (380): DLX2, FOXM1, PAX4, SP2, GLIS3, NR0B1, STAT1, FOSL1, NR2C2, IRF9, ZBTB33, DBP, TFAP2A, E2F3, ALX3, FOXO4, CPEB1, PRRX2, POU3F1, HOXC8, MAFF, FOXJ2, ARX, GFI1, PAX5, KLF5, PRDM1, NR2E3, ZNF740, POU6F1, PITX2, TWIST1, HOXA5, CEBPZ, POU5F1B, ETS2, NFYC, TGIF1, NFYA, GATA2, ZNF333, SPIC, FOXP1, SHOX2, RARA, RXRG, HNF1B, MLXIPL, ESX1, DMRT2, TEAD3, CREB1, KLF6, SOX4, ESRRG, FUBP1, TLX2, MYC, IRF2, TP53, PPARG, IRF3, INSM1, WT1, KLF1, NOTO, PRRX1, FOXC1, HOXC13, DUX4, FOXF2, DLX1, STAT6, RREB1, EVX2, SP3, ELK4, EGR2, SNAI1, TFAP2D, FOXD3, ARID3A, RARB, FOXI1, HOXD11, RAX2, FOXQ1, GBX1, LHX3, FOXD2, POU3F4, GABPA, POU4F2, DRGX, HMX2, CEBPG, ZNF219, E2F4, ETV5, ETV6, RELA, SP1, RXRB, NFIL3, AIRE, SP4, SMAD1, CEBPD, E2F1, RARG, GATA5, FOXA3, CTCF, FOXC2, HMX3, POU4F1, LMX1A, JUNB, FOXP2, VAX1, HOXA13, TEAD4, MBD2, MYOD1, SOX14, EVX1, KLF3, IRF8, DLX6, CAD, FOXA2, ONECUT2, MEF2B, TFCP2, NHLH1, HOXA10, CSTA, CUX2, TBP, HOXA9, THAP1, ATF3, PBX2, ELF3, HOXA2, EGR3, POU6F2, LEF1, HOXB6, E2F6, MSX1, ZNF263, KLF16, TCF7L1, HOXD10, ZFHX3, TAL1, BCL6B, HOXD4, IKZF1, SP8, EGR4, AR, POU4F3, EHF, BARX2, RORA, ETV2, BSX, ISL1, FOXP3, HOXB8, FLI1, POU2F3, NR1H2, FOSL2, CDX1, EN2, GFI1B, HOXC6, ISX, MZF1, HOXB13, LHX6, DNMT1, BACH1, HOMEZ, MEOX2, POU3F2, HOXB5, BARX1, ZBTB7B, MAFK, USF2, VAX2, EOMES, MYOG, FOXK1, REST, HLF, ELF1, JDP2, EN1, MEF2A, FOXO1, HOXD9, HMX1, TCF12, HNF1A, REL, NKX3-1, PBX1, SPIB, BATF, DUXA, FOXO3, NKX6-1, CTCFL, SPI1, PHOX2B, BPTF, TCF7L2, ZNF410, HMGA1, KLF14, FOS, NFATC2, ERG, LBX1, ONECUT1, RAX, TFAP2C, POU5F1, ZFHX2, KLF4, HOXB7, ELF2, NR5A1, ZNF350, EGR1, RHOXF1, POU2F2, POU2F1, ZIC2, ZIC3, ELF5, MSX2, FOXD1, HOXB2, TBX2, NR4A1, NOBOX, VSX2, FOXG1, PHOX2A, EMX1, FOXA1, ESRRA, KLF15, ESRRB, ARHGEF15, SMARCC1, THRB, ZEB1, MAFA, SHOX, TP63, NFE2L2, PLAG1, IRF7, LBX2, NKX6-2, STAT5A, SOX9, IRF4, ZBTB4, FOSB, NFATC1, NFYB, ZFX, ZBTB7A, MAF, LHX9, EMX2, LMX1B, GSX2, HINFP, KLF8, FEV, LHX2, ALX4, MAFG, ETV4, ETS1, EBF1, NR6A1, NFATC4, NR2F6, ZIC1, BCL6, BCL11A, CEBPA, ALX1, HOXB3, HESX1, TP73, HOXC11, DLX5, FOXF1, SOX2, ZNF148, KDM2B, ATF5, CEBPB, NFATC3, NR5A2, ESR1, GBX2, MIXL1, MEOX1, PPARA, VSX1, IRF5, SOX18, EPAS1, ELK3, UNCX, TFAP2B, NR2C1, SRY, PLAC8, VENTX, NFAT5, BACH2, IRF1, SOX7, TEF, POU3F3, HOXD8, HOXD13, OVOL1, NFE2, JUND, MAX, DLX3, GSX1, HMGA2, RUNX2, ETV7, ZIC4, SOX5, HOXC12, CDX2, RUNX1, PBX3, JUN, MEF2C, DLX4, PDX1, NRF1, ARNT2, FOXB1, MAZ, OTX2, PAX6, HOXC10, GATA6, MEF2D, FOXJ3, TFAP4, PURA, STAT2, RXRA, ONECUT3, ZNF683, PROP1, CRX, GRHL1, HOXD12, MNX1
